Paper: PMC8433329
Source: Rummagene, which extracts columns of genes from supplementary tables. Genes are given as human symbols even where the study used another organism, and not in the table's order.

Column: 41398_2021_1592_MOESM1_ESM.docx-0-Gene
Caption: groups. Among these, we identified 21 genes that were differentially methylated between groups (Table **S1**)  Supplemental Material
Genes (36): ADGRE2, ADM, AGAP1, ALPK1, ALPL, CCDC17, CELSR2, CFAP45, COL7A1, FAM151B, FCGBP, FCGR1A, FOLR3, GRB10, ICAM5, IL18RAP, KCNJ2, KIF24, LGR6, LIMK2, MBOAT2, MYBPC3, NCAPG2, NCF4, NFATC2, NPIPA7, NRN1, OTOF, P4HA2, PLIN4, PLIN5, PTCH1, SLC25A37, UPK3B, ZDHHC19, ZNF831
